Source: Rummagene, which extracts columns of genes from supplementary tables. Genes are given as human symbols even where the study used another organism, and not in the table's order.

Genes (5): ASXL1, CBL, CEBPA, DNMT3A, EZH2
Column: BLOODA_ADV-2024-012929-mmc1.xlsx-STable_1-Supplementary_Table_1_Genes_included_in_targeted_sequencing_panel

Genes (6): KRAS, NPM1, NRAS, PHF6, PTEN, SMC3
Column: BLOODA_ADV-2024-012929-mmc1.xlsx-STable_1-Unnamed_2

Genes (5): PTPN11, RAD21, RUNX1, SMC1A, STAG2
Column: BLOODA_ADV-2024-012929-mmc1.xlsx-STable_1-Unnamed_3

Genes (5): KIT, TET2, TP53, U2AF1, WT1
Column: BLOODA_ADV-2024-012929-mmc1.xlsx-STable_1-Unnamed_4

Genes (29): ASXL1, BRINP3, CBL, CEBPA, DNMT3A, EZH2, FLT3, GATA2, HNRNPK, IDH1, IDH2, KIT, KRAS, NDE1, NPM1, NRAS, PHF6, PTEN, PTPN11, RAD21, RMI1, RUNX1, SMC1A, SMC3, STAG2, TET2, TP53, U2AF1, WT1
Column: BLOODA_ADV-2024-012929-mmc1.xlsx-STable_2-Unnamed_5

Genes (15): ASXL1, BRINP3, CBL, DNMT3A, EZH2, GATA2, KRAS, PHF6, RAD21, RUNX1, SMC1A, SMC3, STAG2, TET2, TP53
Column: BLOODA_ADV-2024-012929-mmc1.xlsx-STable_4-Supplementary_Table_4_Change_in_mutation_count_from_pre-treatment_to_follow-up_by_gene_within_each_individual

Paper: PMC11530395
